Paper: PMC9285652
Gene lists read by software from the paper's tables and supplementary files (Rummagene). Names were converted to human gene symbols, whatever the organism studied; row order is not kept.

Column: v1.xml-TABLE_II-Unnamed_3
Genes (18): CCL7 CLDN1 CXCL11 IL17A IL13 IL22 IFNG IL10 TNFRSF4 MMP12 IL31 IL1B IL15 CXCL1 CCL18 FOXP3 CCL13 CCL21

Column: v1.xml-TABLE_II-Unnamed_6
Genes (5): KRT16 S100A8 IL23A FLG CAMP

Column: v1.xml-TABLE_II-Unnamed_12
Genes (8): DEFB4B CLDN1 IL34 CLDN8 IL17F PPL IL9 IL33

Column: v1.xml-TABLE_II-Unnamed_15
Genes (29): CXCL11 CCL13 IL13 IL22 IL10 IL23A S100A8 MMP12 DEFB4B S100A9 PI3 CXCL8 CCL18 CAMP IFNG CXCL10 LCN2 CCL20 S100A12 KRT16 S100A7 CCL7 CCL17 CCL22 IL31 CXCL9 CCL19 KYNU CXCL1
